Source: Rummagene, which extracts columns of genes from supplementary tables. Genes are given as human symbols even where the study used another organism, and not in the table's order.

Genes (6): HLA-A, HLA-B, HLA-C, HLA-DPB1, HLA-DQB1, HLA-DRB1
Column: fimmu-16-1736784.nxml-Table_3-Locus

Paper: PMC12766644
